Paper: PMC12809982
Source: Rummagene, which extracts columns of genes from supplementary tables. Genes are given as human symbols even where the study used another organism, and not in the table's order.

Column: 40104_2025_1330_MOESM1_ESM.docx-1-Genes
Genes (6): IL6, TJP1, IL10, TLR4, MUC2, GAPDH
